Paper: PMC12355133
Source: Rummagene, which extracts columns of genes from supplementary tables. Genes are given as human symbols even where the study used another organism, and not in the table's order.

Column: mmc2.xlsx-S2-Unnamed_13
Genes (41): CDKN1A, AR, FGFR3, ARID1A, EGFR, RNF43, BRCA1, EZH2, MSH6, MET, BRCA2, RB1, SMO, TERT, MAPK3, BAP1, FGFR1, NFE2L2, PMS2, FBXW7, POLE, FAT1, ERBB2, MAPK1, APC, PIK3CA, CDK12, KRAS, TP53, HNF1A, CDKN2A, PIK3R1, MSH2, FANCL, RHOA, FLT3, TSC1, RAF1, SMAD4, KMT2A, NOTCH1
